Paper: PMC4141274
Source: Rummagene, which extracts columns of genes from supplementary tables. Genes are given as human symbols even where the study used another organism, and not in the table's order.

Column: elife02996s002.xlsx-Sheet1-parent_2_CU428
Caption: mean ± SEM (p < 0.005 as calculated by a two-tailed t-test). See also **Figure 6—source data 1**  Progeny viability is significantly reduced in ΔEZL3 cells.Six independent ΔEZL3 mutant strains were generated in each of the B2086 and CU428 backgrounds (that are compatible for mating). Eight independent wild type lines were also generated in each of the B2086 and CU428 backgrounds. ΔEZL3 mutant lines were crossed to the other ΔEZL3 mutant lines of the opposite mating type. The proportions of viable progeny resulting from 11 wild type (B2086 × CU428) and 13 ΔEZL3 mating experiments are shown here and graphed in main Figure 6E.DOI: http://dx.doi.org/10.7554/eLife.02996.015
Genes (10): C2 C3 C4A C5 C6 C7 CD2 CD4 CD5 CD6
